Gene lists read by software from the paper's tables and supplementary files (Rummagene). Names were converted to human gene symbols, whatever the organism studied; row order is not kept.

Genes (47): MUC13 TANC1 EGFL6 LEKR1 TMEM59L MT-CO2 PAK2 ZSWIM6 PCSK9 RTN4IP1 SHOC2 RPS3 SIPA1L1 ANKLE2 SYNDIG1 ZC3H11A PRC1 SEC61A2 SERPINA1 GREB1 SARS2 KRT19 GOLGB1 MT-CO1 ZNF208 ZFHX3 SERP2 TMEM128 UBASH3A SPDEF SNRNP200 SNRNP25 SNX32 TCF15 MIER1 TBC1D2B SFPQ WDR1 CRTAP LITAF SORL1 SEC31B PCDHB13 ZDHHC19 P4HB VPS35 ZCCHC2
Column: ijerph-19-03454.nxml--Gene_Name
Caption: 25 downregulated genes along with their estimates of p-values and logFC is presented in **Table 1**  Top 25 upregulated and top 25 downregulated differentially expressed genes between COVID-19 and lung cancer tumors and their estimates of p-values and logFCSNRNP200MT-CO1MT-CO2SHOC2KRT19RPS3ZSWIM6SFPQSERPINA1PAK2VPS35ANKLE2WDR1SORL1ZC3H11AZCCHC2GOLGB1ZFHX3MIER1P4HBTBC1D2BSIPA1L1CRTAPLITAFTANC1PCDHB13SYNDIG1LINC00324LEKR1TMEM59LSERP2RTN4IP1ZDHHC19SEC61A2TPT1-AS1EGFL6SPDEFSARS2MUC13SNX32RPS13P2ZNF208UBASH3ATMEM128SEC31BPRC1SNRNP25PCSK9TCF15GREB1

Paper: PMC8953719
